Gene lists read by software from the paper's tables and supplementary files (Rummagene). Names were converted to human gene symbols, whatever the organism studied; row order is not kept.

Genes (14): ADGRA3 AKT3 B3GALNT2 CBL CLASP2 EIF3A FLI1 KDELR2 MAP4 NAV1 PIK3R1 PIP4K2B RBL1 SEPSECS
Column: 12885_2019_6017_MOESM3_ESM.docx-0-Gene_symbol
Caption: using Cytoscape based on the prediction of circnet database (http://circnet.mbc.nctu.edu.tw/) (Fig. 5a, Additional file **3**)  : Table S2. CircRNAs interacting with miR-6778-5p predicted by the Circnet database. (DOCX 15 kb)

Paper: PMC6704711
